Paper: PMC13594890
Source: Rummagene, which extracts columns of genes from supplementary tables. Genes are given as human symbols even where the study used another organism, and not in the table's order.

Column: v1.xml-Table_1-Gene
Genes (6): ESR1, HTR1A, HTR2A, HTR3A, OXT, OXTR
